Paper: PMC12407239
Gene lists read by software from the paper's tables and supplementary files (Rummagene). Names were converted to human gene symbols, whatever the organism studied; row order is not kept.

Column: keaf266.nxml-Table_2-Unnamed_0
Genes (7): CCL2 CCL5 CXCL5 CXCL8 MMP3 MMP9 YWHAZ
